Paper: PMC6697622
Gene lists read by software from the paper's tables and supplementary files (Rummagene). Names were converted to human gene symbols, whatever the organism studied; row order is not kept.

Column: v1.xml-Table_2-Genes_associated_with_survival
Genes (23): RUNX1T1 PROS1 TOR3A CCDC50 PMP22 CCT5 LIMS2 SERPINB9 FKBP5 C6orf58 ZNF512B PCSK4 MTUS1 ATP6V1H EZH2 CISD2 RNF144B LRR1 MEMO1 MTHFD1L SLCO5A1 PC SPEF1
